Paper: PMC7384891
Gene lists read by software from the paper's tables and supplementary files (Rummagene). Names were converted to human gene symbols, whatever the organism studied; row order is not kept.

Column: v1.xml-Table_I-Gene_ID; v1.xml-Table_I-Gene_Symbol
Genes (26): ABCA12, CACNA1F, CFAP46, CGREF1, CHRM3, CMPK2, COL17A1, CSF2, DLG2, EPHX2, FLI1, HLA-DOB, ITIH5, KCNQ3, MECOM, NEURL3, NUBP2, POTEM, PPP2R2C, SLC52A2, TELO2, TMCO5A, TSNARE1, TTK, ZMYM3, ZNF19

Column: v1.xml-Table_III-Gene
Genes (39): ADAM9, ADGRG3, AEN, ANKRD13A, ARHGAP26, BIN3, ENDOD1, ERGIC1, FCGR2C, FOXP1, IGF2BP2, IL1R1, IRF5, JAK1, MBNL1, METTL9, MOAP1, MXRA7, NFATC1, PARN, PIK3R5, PPARG, PTRH1, RASA3, RGCC, SBNO2, SF1, SNAP23, STX5, TBC1D7, TIMM13, TMEM80, TRAK1, TREM1, UXS1, WDR59, ZC3H12A, ZNF516, ZNF710
